Source: Rummagene, which extracts columns of genes from supplementary tables. Genes are given as human symbols even where the study used another organism, and not in the table's order.

Genes (1121): ABCA1 ABCA13 ABCB6 ABCB7 ABCE1 ABHD14A ABLIM3 ABRAXAS1 ABTB2 ACAD10 ACADS ACKR1 ACOT7 ACSS3 ACTG1 ACTL6B ACVR1B ADAM12 ADAM17 ADAM19 ADAM9 ADAMTS1 ADAMTS14 ADAMTS2 ADAMTS4 ADAMTS5 ADAT2 ADCK2 ADCY3 ADCY7 ADCY8 ADGRA2 ADGRB1 ADGRG1 ADGRV1 ADI1 AEBP2 AGPAT1 AKAP10 ALDH1L2 ALDOA ALG13 AMH AMIGO3 AMMECR1 ANGPTL2 ANKRD54 ANKRD9 ANXA2R ANXA4 AP3B2 APC2 APCDD1 APLP1 AQP1 ARF3 ARHGAP39 ARHGEF6 ARID3B ARIH1 ARL8A ARMC9 ARMH3 ARSL ASCL1 ASPH ASPHD2 ASPNAT ASTE1 ATG4D ATL2 ATOH8 ATP1A2 ATP1A3 ATP2A1 ATP6AP1 ATP6V0A1 ATP6V0B ATP6V0C ATP6V0D1 ATP6V1B2 AXIN2 B3GALNT1 B3GALT6 B3GNT2 B4GALNT3 B4GALT1 B4GAT1 BAALC BAD BAIAP3 BCAP31 BCAR1 BCKDHB BCL6 BEX1 BGN BHLHE22 BHLHE40 BMP7 BRME1 BSCL2 BTBD17 BTG2 C1QL4 C1QTNF3 C1orf216 C1orf226 C1orf35 C4orf46 C6orf120 C8orf88 C9orf72 CA10 CA5B CABP7 CACNG7 CADM3 CALD1 CALHM5 CAMK2D CAMSAP3 CAMTA1 CAP2 CAPRIN2 CARNMT1 CARS1 CASP3 CBLN1 CCAR2 CCDC127 CCDC157 CCDC184 CCDC25 CCDC40 CCDC51 CCDC85C CCNC CCND2 CCNG2 CCNL1 CD164 CD248 CD83 CDH11 CDH20 CDK18 CDK8 CDKN2C CDO1 CDR2 CDYL CEND1 CEP44 CEP57L1 CFAP184 CFAP52 CFAP57 CFL2 CHGA CHIC1 CHKA CHMP1A CHRD CHRNB1 CHRNB2 CHST10 CHST6 CIBAR1 CIMIP5 CLBA1 CLEC11A CLIC4 CLMN CLN3 CLPTM1 CLTCL1 CNIH2 CNKSR3 CNOT2 CNPY1 CNTLN COL12A1 COL14A1 COL15A1 COL16A1 COL1A1 COL1A2 COL22A1 COL3A1 COL4A1 COL5A1 COL5A2 COL6A2 COL6A3 COMMD7 CORO6 COTL1 CPNE5 CPNE8 CREB3 CREB5 CREBZF CRMP1 CSNK1G3 CSRP1 CSTPP1 CTDSPL CTSD CTSO CTXN1 CUEDC1 CUX2 CXCL12 CXCR4 CXXC1 CYB561 CYB5D2 CYBA CYYR1 DAAM2 DARS1 DCAF16 DCN DCP2 DCPH1 DDR1 DDX25 DDX3Y DEDD2 DENND6B DEPTOR DFFB DHRS13 DIO3 DIRAS1 DIS3L2 DISP3 DLC1 DLK2 DLL3 DNAAF19 DNAJA1 DNAJC15 DNASE1L2 DNMBP DOC2A DOCK5 DOCK6 DORIP1 DPF2 DPP6 DPYSL5 DR1 DRAXIN DRC4 DSCAML1 DSP DTX3L DUSP1 DYNLL2 DYSF ECM1 EDNRA EEF1AKMT2 EFCC1 EFEMP2 EFNA1 EFNB3 EFR3A EGFR EHBP1L1 EHD2 EI24 EIF2A EIF2AK3 EIF2AK4 EIF2D EIF3E EIF4B ELF1 ELK4 ELN ELP2 EMILIN1 EML4 ENG ENHO ENO3 ENOSF1 ENTPD4 ENTREP1 EOGT EPB41L2 EPB41L5 EPHB1 EPHB2 ERFE ERGIC2 ESS2 ETAA1 ETV4 EYA1 F2RL1 FAAH FAHD2B FAM114A1 FAM13A FAM149A FAM167A FAM174A FAM3C FAM47E-STBD1 FAN1 FAR1 FBXL16 FBXL5 FBXO17 FBXW4 FCHO1 FEN1 FERMT2 FGFR4 FHL2 FIBP FILIP1 FILIP1L FKBP9 FLNC FMR1 FNDC10 FOSL2 FOXC1 FOXJ1 FOXN3 FOXO6 FOXRED2 FRA10AC1 FST FUCA1 FUS FUT4 FXR1 FXR2 FZD4 FZR1 G2E3 G6PC3 GAL3ST1 GALC GALNT16 GALNT17 GALNT7 GAP43 GATA2 GATA3 GATAD1 GBA1 GCHFR GDAP1L1 GDF1 GDF15 GFOD2 GFRA1 GGN GIT1 GK5 GLB1L2 GLI4 GLIPR2 GLMP GLS GNG11 GNG4 GNPDA1 GOPC GOSR2 GPAA1 GPATCH2L GPD2 GPNMB GPR35 GPRC5C GPRIN1 GPS2 GPX7 GRAMD2B GRB10 GREB1 GRINA GRM1 GSDMB GSK3A GSTK1 GSTM4 GTF2H2 GTF2H3 GTF3C3 H1-0 HACL1 HAS2 HBP1 HCN4 HERPUD2 HES5 HEY1 HIC2 HIF3A HIPK3 HM13 HMGXB4 HNMT HNRNPM HOMER1 HOXD9 HPS1 HPS3 HRC HRH3 HS6ST1 HS6ST2 HSD11B1L HSD17B12 HSPBP1 HYAL3 HYLS1 IAH1 IDI1 IER3 IFITM3 IFT22 IGF2 IGFBP3 IGFBP7 IGFBPL1 IGLON5 IL10RB IL11RA IL13RA2 IL17RC IMPA1 IMPACT INA INF2 INSIG1 INTS6 IP6K1 IPO5 IQCK ISG20L2 ISLR ISLR2 ITGA1 ITGA11 ITGA7 ITGA9 ITGAV ITGB1 ITM2A ITPK1 JDP2 KANK4 KATNBL1 KCNAB1 KCNC3 KCNIP3 KCNJ6 KCNQ1 KCNQ2 KCTD17 KCTD9 KIF16B KIRREL2 KISS1R KLF10 KLF11 KLF6 KLHL13 KLHL26 KYAT3 L1CAM LAMA2 LAMA4 LAMB1 LARP1B LAT2 LATS2 LDB3 LEF1 LEPR LEPROT LGALS1 LGALS8 LIAT1 LIMA1 LIMD2 LIMS1 LITAF LMX1B LONRF3 LOXL2 LRCH1 LRRC10B LRRC4 LRRC46 LRRC4B LRRN1 LRTOMT LRWD1 LSM14B LTBP1 LTBP2 LUM LY6H MAB21L1 MAB21L2 MACROH2A1 MAEA MAMSTR MANEAL MAOB MAP1LC3A MAP3K13 MAP6 MAP7D1 MAPK10 MAPK8IP2 MARCKSL1 MBNL3 MBP MC4R MCAT MCC MCOLN1 MCRIP1 MED29 MEF2A MELTF MET MFAP4 MFN1 MICOS10 MIDEAS MLLT1 MMP14 MOB3A MOCOS MOK MON1A MORN5 MPND MRPS30 MSX2 MT-ATP6 MT-ATP8 MT-CO1 MT-ND3 MT-ND4 MT-ND4L MT-ND5 MT-ND6 MTX3 MUC12 MVP MXRA5 MYH3 MYL9 MYO18A MYO7A MYOM1 N4BP2L1 NAA40 NAB1 NABP1 NABP2 NADK2 NAIF1 NALF2 NAPA NAXE NBAS NBPF1 NBPF3 NBR1 NCAPH2 NCOA5 NDRG4 NDUFAF7 NDUFS1 NEDD9 NEK6 NEK9 NEURL1B NEUROD2 NEUROD6 NFASC NFE2L2 NFKBIE NFKBIZ NFYC NKAIN1 NKAP NLGN3 NME3 NME5 NMNAT2 NNMT NOD1 NOTCH4 NOVA1 NOVA2 NOX4 NPC1 NPR2 NPTX1 NR1H3 NRIP2 NSMCE1 NTN1 NTN4 NTRK1 NUBPL NUCKS1 NUDT12 NUDT16 NUDT4 NUTM2D OGDHL OLFML2A OLFML2B OLFML3 OPN1SW ORAI2 OSBPL10 OSBPL6 OTUD3 OTUD4 OXR1 OXSM P3H2 P4HA1 P4HA2 PABIR2 PACSIN1 PADI2 PAFAH1B3 PALD1 PAM PAN2 PAPPA PAQR4 PARD6A PARP9 PAX3 PAX7 PCBD1 PCCA PCDHB15 PCDHB8 PCDHGB4 PCDHGC3 PDCD6IP PDE10A PDE5A PDE6B PDGFA PDLIM3 PDLIM4 PDRG1 PDZD4 PEG10 PELI3 PENK PEPD PEX13 PFKFB3 PGBD2 PGF PGGHG PGM3 PGM5 PGRMC1 PHC2 PHF21B PHF23 PHLDB2 PHTF2 PIERCE1 PIP4K2A PIPOX PITPNM3 PJA2 PKDCC PLA2G3 PLAG1 PLAT PLEKHA2 PLEKHA6 PLK3 PLOD2 PLPP1 PLPP5 PLPPR3 PLSCR1 PLTP PLXNA4 PLXNB1 PLXND1 PMF1-BGLAP PMVK PNMA2 PNMA8B PNPLA4 PODN PODXL2 POGLUT3 POLG POLR3D POLR3H POPDC1 POR POU2F2 POU3F1 POU3F4 POU6F2 PPDPF PPFIA4 PPFIBP1 PPM1K PPM1M PPP1R10 PPP1R14A PPP1R3C PPT2 PRAF2 PRCC PRDM15 PRDM5 PRELID3B PRICKLE1 PRIMPOL PRKAB2 PRKAG2 PRKD1 PRMT3 PRPF19 PRR14 PRR29 PRRG3 PRRT3 PRXL2B PSAP PSD3 PSMD5 PTAR1 PTCHD4 PTGR1 PTGR3 PTK2 PTN PTP4A3 PTPDC1 PTPMT1 PTPRN2 PURB PURG PXMP2 PYGO2 R3HDM4 RAB26 RAB27A RAB35 RAB36 RABL2B RAD52 RAI2 RALYL RAP1GAP RAP2C RARB RASSF3 RASSF4 RASSF8 RBBP6 RBL2 RBM14 RBM20 RBM24 RBM33 RBM4 RBM4B RBM7 RBMS1 RBP1 RCCD1 RD3 RECK RECQL RELN REM2 RFLNA RGS10 RGS2 RHBDD1 RHBDD2 RHBDD3 RHBDF1 RHOB RIC1 RIT2 RMDN1 RNASEH2B RNASEL RND1 RNF187 RNF19B RNF40 RNF43 RNF5 RNF6 ROBO1 RPH3A RPH3AL RPL22L1 RPRM RPS26 RPS6KA2 RPUSD4 RTN3 RTTN RWDD2B S100A10 S100A11 S100A4 SAC3D1 SAMD4A SAR1A SBDS SBK1 SCAMP5 SCAND3 SCARB1 SCG5 SCN2B SEC23A SEMA3A SEPSECS SERPINB9 SERTAD3 SESN2 SESN3 SETD3 SETD5 SETD7 SF3A1 SF3B4 SFMBT1 SFPQ SGCD SGIP1 SHANK1 SHISA3 SHISA6 SHISA7 SIAH3 SIPA1L2 SLC12A4 SLC16A4 SLC17A5 SLC18A3 SLC19A1 SLC1A4 SLC25A36 SLC27A2 SLC27A4 SLC2A1 SLC2A12 SLC33A1 SLC35D2 SLC39A1 SLC39A11 SLC39A3 SLC3A2 SLC43A2 SLC45A1 SLC4A7 SLC66A1 SLC66A2 SLC68A1 SLC7A11 SLC8B1 SLFN13 SLITRK2 SLITRK5 SMAD2 SMARCD2 SMG6 SMOC2 SMPD3 SNRNP48 SNTB2 SNTG1 SNX18 SNX25 SNX5 SP8 SPACA9 SPATA2L SPATA31H1 SPATA33 SPCS3 SPIDR SPIRE2 SPRED3 SPRY4 SRL SRRM1 SRRM3 SRRM4 SRRT SRSF9 SRY SSBP3 SSPN SSR1 STAC3 STARD13 STARD4 STARD8 STAT1 STAT5A STC1 STEAP2 STK17B STK26 STK40 STMN1 STMN3 STON1 STX16 STX18 SURF2 SUSD1 SV2C SVIL SYBU SYN1 SYN3 SYNJ2 SYNPO SYP SYS1 SYT11 SYT13 SYT3 SYT5 SYTL2 TACC1 TAF1D TAFA2 TAFA4 TAMALIN TARS3 TBX1 TCERG1 TCF4 TCF7 TCTA TECR TEF TENM2 TERF1 TERF2 TEX261 TEX264 TFPI TFPI2 TGFB1 TGFB2 TGFBR3 THBS2 THEMIS2 THNSL2 TIGD3 TLE1 TLK1 TMED7-TICAM2 TMEM121B TMEM132D TMEM145 TMEM150C TMEM158 TMEM164 TMEM168 TMEM198 TMEM222 TMEM39A TMEM41B TMEM54 TMEM64 TMEM87A TMEM87B TMLHE TMSB4Y TMX3 TNFSF9 TNNI1 TOB1 TOLLIP TOMM20 TOX2 TPCN1 TPD52 TPM2 TPSG1 TRAF5 TRHDE TRIM16 TRIM22 TRIM62 TRIM67 TRPC1 TSHZ3 TSLIG3A TSNARE1 TSPAN12 TSPYL2 TTC12 TTC34 TUBA1A TUBB3 TUSC1 TWF1 TWSG1 UACA UBAP2L UBE2H UBE2O UBE2Q1 UBQLN4 UBTF UCK1 UCP2 UGCG UNC5C USP18 USP45 USP9X UTRN UTY VAMP4 VANGL2 VEGFA VGF VGLL3 VMA12 VPS36 VSTM2L VSTM4 VTCN1 VTI1B WARS1 WDR25 WDR73 WIPF1 WIPI1 WLS WNT9B WRN WSCD1 WWP1 WWP2 XPNPEP3 YDJC ZACN ZBTB12 ZC3HAV1 ZCCHC24 ZDHHC16 ZFAND1 ZFAND3 ZFHX2 ZFHX4 ZFP36L2 ZFP41 ZGRF1 ZIC1 ZIC4 ZMIZ2 ZNF114 ZNF121 ZNF132 ZNF226 ZNF253 ZNF266 ZNF277 ZNF331 ZNF425 ZNF438 ZNF449 ZNF451 ZNF469 ZNF48 ZNF480 ZNF521 ZNF528 ZNF558 ZNF619 ZNF665 ZNF672 ZNF680 ZNF696 ZNF703 ZNF709 ZNF71 ZNF771 ZNF804A ZNF880 ZNHIT2 ZNRF3 ZXDC
Column: 41380_2022_1909_MOESM8_ESM.xlsx-across-group_Li-treated-Unnamed_2

Genes (152): ACTA2 ACTN2 ADAMTS1 ADAT1 ADRA2A AKAP3 ALDH1A2 ALDH7A1 AMH ANKMY1 APCDD1 B4GALNT3 BCL3 BGN BHLHE40 BMF C1QTNF3 CALB2 CALHM5 CAMK2D CAPN14 CAT CBLN2 CCDC85C CDH3 CEMIP2 CHCHD2 COL12A1 COL15A1 COL16A1 COL1A1 COL1A2 COL3A1 COL5A3 COL6A2 COL6A3 COXFA4L2 CTSF DCN DDIT4L DDR2 DIO3 DIPK2A DLC1 DLG2 DRAXIN DSP ECEL1 ECM1 EFNA1 EHD2 EIF1AY EMX2 FBXW4 FOXN4 FOXO6 FRZB GAS7 GOLGA7B GPRC5C GRB10 H1-0 HEY1 HOXD9 HS6ST2 IAH1 ICAM5 IFITM3 IGF2 IGFBP3 IRAK1 ISLR JAZF1 JUNB KANK4 KIRREL2 KLF10 LAMA2 LDB3 LDOC1 LMO7 MAPK10 MATN2 MEIS2 MFAP4 MMP14 MPPED2 MVP MYBPC1 MYC MYH3 NEFM NEUROD2 NEUROD6 NFIA NFIX NLRP2 NPNT NR2F2 NSMCE1 OPRK1 ORC5 PACSIN1 PCDHA2 PCDHA6 PCDHB5 PEX5 PPP1R14C PPP1R3C PRRX1 PRSS56 PTGDS PYGO2 RASGRF2 RBFOX1 ROR1 RWDD2B S100A11 SFXN3 SHISA6 SHISA9 SIRAL2 SLC18A3 SLC24A3 SLC2A1 SLC43A3 SLC45A3 SLC9B2 SLITRK4 SOX6 SPATA33 SRD5A3 STAC3 SV2B SYTL5 TAFA4 TBR1 TCEAL2 TCF7 TGFB2 THNSL2 TMEM132B TMEM45A TNNI1 TPM2 ZIC1 ZNF132 ZNF154 ZNF469 ZNF665 ZNF714 ZSCAN1
Column: 41380_2022_1909_MOESM8_ESM.xlsx-across-group_Li-treated-Unnamed_12

Genes (153): ACTA2 ACTN2 ADAMTS1 ADAT1 ADRA2A AKAP3 ALDH1A2 ALDH7A1 AMH ANKMY1 APCDD1 B4GALNT3 BCL3 BGN BHLHE40 BMF C1QTNF3 CALB2 CALHM5 CAMK2D CAPN14 CAT CBLN2 CCDC85C CDH3 CEMIP2 CHCHD2 COL12A1 COL15A1 COL16A1 COL1A1 COL1A2 COL3A1 COL5A3 COL6A2 COL6A3 COXFA4L2 CTSF DCN DDIT4L DDR2 DIO3 DIPK2A DLC1 DLG2 DRAXIN DSP ECEL1 ECM1 EFNA1 EHD2 EIF1AY EMX2 FBXW4 FOXN4 FOXO6 FRZB GAS7 GOLGA7B GPRC5C GRB10 H1-0 HEY1 HOXD9 HS6ST2 IAH1 ICAM5 IFITM3 IGF2 IGFBP3 IRAK1 ISLR JAZF1 JUNB KANK4 KIRREL2 KLF10 LAMA2 LDB3 LDOC1 LMO7 MAPK10 MATN2 MEIS2 MFAP4 MMP14 MPPED2 MVP MYBPC1 MYC MYH3 NEFM NEUROD2 NEUROD6 NFIA NFIX NLRP2 NPNT NR2F2 NSMCE1 OPRK1 ORC5 PACSIN1 PCDHA2 PCDHA6 PCDHB5 PEX5 POLR2J2 PPP1R14C PPP1R3C PRRX1 PRSS56 PTGDS PYGO2 RASGRF2 RBFOX1 ROR1 RWDD2B S100A11 SFXN3 SHISA6 SHISA9 SIRAL2 SLC18A3 SLC24A3 SLC2A1 SLC43A3 SLC45A3 SLC9B2 SLITRK4 SOX6 SPATA33 SRD5A3 STAC3 SV2B SYTL5 TAFA4 TBR1 TCEAL2 TCF7 TGFB2 THNSL2 TMEM132B TMEM45A TNNI1 TPM2 ZIC1 ZNF132 ZNF154 ZNF469 ZNF665 ZNF714 ZSCAN1
Column: 41380_2022_1909_MOESM8_ESM.xlsx-across-group_Li-treated-Unnamed_13

Genes (760): ABCA1 ABCB7 ABCE1 ABLIM3 ABRAXAS1 ABTB3 ACKR1 ACO1 ACOT7 ACRBP ACTL6B ACVR1B ADAM10 ADAM12 ADAM17 ADAMTS14 ADAMTS16 ADAMTS4 ADGRA1 ADGRB3 ADGRG1 ADGRG2 ADGRL2 ADRA2A AHCYL1 AIDA AKAP12 ALDH1A2 ALG13 AMMECR1 ANAPC1 ANGPTL2 ANKRD54 ANXA2R AP3B2 AP3M1 APBA1 APBB1 APLP1 ARAP1 ARF3 ARHGAP33 ARHGEF10 ARHGEF6 ARL8A ARRDC4 ASAH2B ASAP1 ASPH ASTE1 ASTN1 ATIC ATOH1 ATP1A2 ATP1A3 ATP6AP1 ATP6V0A1 ATP6V0B ATP6V0C ATP6V0D1 ATP8A2 B3GALNT1 B4GAT1 BAD BAMBI BARHL2 BBX BCAP31 BCL11A BCL6 BCS1L BEX1 BICDL1 BLCAP BRINP2 BRSK2 BSCL2 BSN BTBD17 C11orf87 C1QL4 C1orf216 C22orf42 C4orf46 C6orf120 CA10 CAAP1 CABP7 CACNA2D1 CADM3 CAMK2B CAMSAP3 CARS1 CAT CBX8 CCDC107 CCDC157 CCDC184 CCDC25 CCDC40 CCDC51 CCKBR CCNC CD4 CD8A CDH11 CDH20 CDHR3 CDK8 CDKL2 CDKN1A CDKN2D CDO1 CDYL CELF3 CELF4 CELF5 CELF6 CEMIP2 CEP44 CFAP184 CFAP52 CHGA CHGB CHMP1A CHRD CHST10 CHST6 CLBA1 CLEC11A CLEC18A CLIC4 CLMN CLMP CLN3 CLPTM1 CLSTN3 CMTM7 CNIH2 CNKSR3 CNPY1 COMMD7 CPNE5 CPNE8 CRABP2 CREB5 CRIP2 CRMP1 CSTPP1 CTSD CTXN1 CUEDC1 CUX2 CXCR4 CYB561 CYB561D1 CYB5D2 CYB5R5 CYYR1 DARS1 DCAF16 DCP2 DCPH1 DDHD2 DDX3Y DDX49 DENND6B DHRS12 DIRAS1 DISP3 DMTN DNAAF19 DNAJC6 DNASE1L2 DOC2A DOCK5 DPF1 DPF2 DPP6 DPYSL5 DR1 DRAM2 DTX1 DTX3L DUSP26 ECEL1 EFR3A EIF1AY EIF2AK3 EIF2AK4 EIF3E EIF5AL1 ELL2 ELP2 EML4 ENPP1 ENTREP1 EOGT EPB41L2 EPB41L5 EPHA10 EPHA3 EPHX1 ESS2 ETFB ETV4 EVL EXTL2 EYA1 F2RL1 FAHD1 FAHD2B FAM161B FAM167A FAM174C FAM187A FAN1 FBLL1 FBXL16 FBXO17 FERMT2 FILIP1 FILIP1L FKBP9 FLNC FOCAD FOXD4 FOXJ1 FOXN3 FRZB FST FUT4 FXR1 FXR2 FXYD6 FZR1 G3BP1 GAL3ST1 GALNT17 GALNT7 GAP43 GATAD1 GDAP1L1 GDF1 GFOD2 GGA2 GLB1L2 GLI4 GLIS3 GLMP GLTPD2 GNPDA1 GOLGA7B GPATCH2L GPD2 GPR137 GPR176 GPRIN1 GPX7 GRINA GRK5 GRM1 GSK3A GSTK1 GSTM4 GTF2H2 GTF2H2C GTF3C3 GUCA1A HAS3 HCN4 HIBCH HIF1AN HIP1R HM13 HMGA2 HMX1 HNMT HOXA2 HOXB2 HPCAL4 HPS3 HRAS HRC HSD11B2 HSFX1 HSPBP1 HYDIN ICAM1 ICAM5 ID3 IGF2BP3 IGFBP7 IL17RC IMPA2 INTS8 IP6K1 IPO5 IQCB1 IRX4 ISLR2 ITGA1 ITGA3 ITGB1 ITPK1 ITPRIPL1 JMJD6 KATNBL1 KBTBD4 KCNJ12 KCNJ6 KCNK5 KCNQ2 KCTD7 KHDC1 KIF5A KIT KLF10 KLF8 KLHL13 KLHL26 KNTC1 KSR2 KYAT3 L1CAM LAMA4 LARS1 LDOC1 LEF1 LFNG LGR4 LHFPL3 LHX2 LIMA1 LIN28A LINGO2 LIPA LITAF LMF1 LMX1B LONRF3 LOXL2 LRP1B LRRC27 LRRC4 LRRC4B LRRC73 LRRN1 LRWD1 LTBP2 LY6H LYPD1 MAB21L1 MAB21L2 MADD MANEAL MAOB MAP3K13 MAP6 MAP7D1 MAPK8IP1 MAPK8IP2 MAPRE3 MAPT MARCHF9 MARCKSL1 MATN2 MBP MCAT MCC MED14 MEIS2 MELTF MFN1 MIPOL1 MISP MLF2 MLLT1 MOB3A MOK MON1A MORN5 MRS2 MTMR10 MUC12 MXRA5 MXRA8 MYL9 MYO7A MYT1L NABP1 NCAM2 NDFIP1 NDRG4 NDST3 NDUFAF7 NEDD4 NEK3 NET1 NEURL1B NFKBIZ NGFR NKD2 NLRP2 NOD1 NOL4 NOVA1 NPAS4 NPR2 NR2F2 NR4A2 NR6A1 NRG3 NSDHL NSG2 NTN4 NTNG2 NUCKS1 NYAP2 OLFM3 OLFML2B OPLAH OPN1SW ORAI2 ORC5 OSBPL10 OTUD3 OTX1 PABPC5 PACS2 PADI2 PAFAH1B3 PALD1 PAM PAPOLA PARP4 PAX7 PAX8 PCCA PCDH10 PCDH18 PCDHA6 PCDHB12 PCDHB15 PCDHB5 PCDHGA1 PCDHGB4 PCDHGB6 PCP4L1 PCSK1N PCTP PDCD6IP PDE3B PDE5A PDE7A PDGFA PDZD4 PELI1 PELI2 PENK PGAM2 PGM3 PGM5 PGRMC1 PHF21B PHF6 PHKA1 PIP4K2A PIPOX PKDCC PLAG1 PLD5 PLEKHG4 PLPP5 PLPPR2 PLSCR1 PLTP PLXNA4 PLXND1 PMF1-BGLAP PNMA1 PNMA8B PNPO PODN POGLUT1 POLDIP3 POPDC1 POR POSTN POU2F2 POU3F1 POU3F4 POU6F2 PPDPF PPFIA2 PPP1R13B PPP1R14A PPP1R16A PPP1R3C PPP2R1B PPP2R5C PRDM5 PRICKLE1 PRKAG2 PRKCB PRKD1 PRKD3 PRL PRMT3 PRR14 PRR29 PRR7 PRRG3 PRSS16 PRSS56 PSD2 PSMD5 PTGR1 PTK2 PTP4A3 PTPDC1 PTPN9 PTPRR PXMP2 PXMP4 RAB26 RAB33A RAB35 RAB36 RAB3A RABL2B RAD23B RALBP1 RALYL RARB RBFOX1 RBM4 RBM4B RBP1 RCCD1 RD3 RETREG2 RGPD1 RGS10 RGS16 RHBDD1 RHBDD2 RHBDD3 RIC1 RIMS1 RMDN1 RMP64 RNASEH2B RNASEL RNF10 RNF182 RNF19B RNF40 RNF43 ROR2 RPE65 RPRM RPS10-NUDT3 RPS28 RSPO2 RTN1 RUNDC3A RUSC2 S100A16 SAC3D1 SAR1A SBK1 SCAMP5 SCAND3 SCG2 SCG5 SCN1A SCN2A SCN2B SCN3B SCN4B SEC14L5 SEC61A2 SEMA3A SEMA3E SEPTIN2 SERP1 SERPINB1 SERPINB9 SESN2 SESN3 SETD3 SGIP1 SHC4 SIAH3 SLC12A2 SLC12A4 SLC1A4 SLC25A22 SLC25A37 SLC2A12 SLC35D2 SLC35F2 SLC3A2 SLC43A2 SLC43A3 SLC6A17 SLC6A3 SLCO1C1 SLFN13 SLITRK2 SLITRK3 SLITRK4 SMARCD2 SMARCD3 SMOC2 SMPD3 SNCA SNCB SNX18 SNX25 SORL1 SOX8 SP5 SPATA20 SPATA2L SPATA33 SPPL3 SPRY1 SPRY2 SPX SRRM3 SRRM4 SSBP3 STARD8 STAT1 STEAP2 STK17B STK26 STMN3 STON1 STT3B STXBP1 SULT1C4 SUN2 SVIL SYBU SYN1 SYN3 SYNJ2 SYP SYS1 SYT13 SYT3 SYT5 SYT7 SYTL2 TAF9B TAFA2 TARS3 TBX1 TCEAL2 TCEAL5 TENM1 TEX264 TFDP2 TFR2 TGFB1 TGFBR3 THBS2 THNSL2 THSD1 TLE1 TLK1 TLX3 TM6SF2 TMEM131L TMEM132B TMEM168 TMEM176A TMEM198 TMEM222 TMEM266 TMEM45A TMEM87B TMPRSS15 TNC TNFAIP2 TNFRSF11B TNFSF9 TOB1 TOLLIP TOMM20 TPD52 TPD52L1 TPPP TPRN TPSG1 TRAF5 TRIM22 TRIM45 TSHZ2 TSHZ3 TSLIG3A TSNARE1 TTC12 TTC9 TTF2 TUBA1A TUBB4A TUBD1 TUSC1 TVP23A UCHL1 USP45 USP9X UTRN UTY VEGFA VGF VGLL3 VMA12 VPS26B VPS9D1 VSTM2B VSTM4 VWC2 WAC WDHD1 WFIKKN1 WIPF1 WNT8B WRN WWP1 ZCCHC12 ZCCHC18 ZDHHC4 ZFAND6 ZFP41 ZGRF1 ZIC1 ZIC4 ZNF132 ZNF22 ZNF253 ZNF266 ZNF300 ZNF346 ZNF438 ZNF506 ZNF528 ZNF558 ZNF608 ZNF677 ZNF703 ZNF804A ZNF821 ZNF880 ZSCAN1 ZSCAN18
Column: 41380_2022_1909_MOESM8_ESM.xlsx-across-group_Li-treated-Unnamed_23

Genes (768): ABCA1 ABCB7 ABCE1 ABLIM3 ABRAXAS1 ABTB3 ACKR1 ACO1 ACOT7 ACRBP ACTL6B ACVR1B ADAM10 ADAM12 ADAM17 ADAMTS14 ADAMTS16 ADAMTS4 ADGRA1 ADGRB3 ADGRG1 ADGRG2 ADGRL2 ADRA2A AHCYL1 AIDA AKAP12 ALDH1A2 ALG13 AMMECR1 ANAPC1 ANGPTL2 ANKRD54 ANXA2R AP3B2 AP3M1 APBA1 APBB1 APLP1 ARAP1 ARF3 ARHGAP33 ARHGEF10 ARHGEF6 ARL8A ARRDC4 ASAH2B ASAP1 ASPH ASTE1 ASTN1 ATIC ATOH1 ATP1A2 ATP1A3 ATP6AP1 ATP6V0A1 ATP6V0B ATP6V0C ATP6V0D1 ATP8A2 B3GALNT1 B4GAT1 BAD BAMBI BARHL2 BBX BCAP31 BCL11A BCL6 BCS1L BEX1 BICDL1 BLCAP BRINP2 BRSK2 BSCL2 BSN BTBD17 C11orf87 C1QL4 C1orf216 C22orf42 C4orf46 C6orf120 CA10 CAAP1 CABP7 CACNA2D1 CADM3 CAMK2B CAMSAP3 CARS1 CAT CBX8 CCDC107 CCDC157 CCDC184 CCDC25 CCDC40 CCDC51 CCKBR CCNC CD4 CD8A CDH11 CDH20 CDHR3 CDK8 CDKL2 CDKN1A CDKN2D CDO1 CDYL CELF3 CELF4 CELF5 CELF6 CEMIP2 CEP44 CFAP184 CFAP52 CHGA CHGB CHMP1A CHRD CHST10 CHST6 CLBA1 CLEC11A CLEC18A CLIC4 CLMN CLMP CLN3 CLPTM1 CLSTN3 CMTM7 CNIH2 CNKSR3 CNPY1 COMMD7 CPNE5 CPNE8 CRABP2 CREB5 CRIP2 CRMP1 CSTPP1 CTSD CTXN1 CUEDC1 CUX2 CXCR4 CYB561 CYB561D1 CYB5D2 CYB5R5 CYYR1 DARS1 DCAF16 DCP2 DCPH1 DDHD2 DDX3Y DDX49 DENND6B DHRS12 DIRAS1 DISP3 DMTN DNAAF19 DNAJC6 DNASE1L2 DOC2A DOCK5 DPF1 DPF2 DPP6 DPYSL5 DR1 DRAM2 DTX1 DTX3L DUSP26 ECEL1 EFR3A EIF1AY EIF2AK3 EIF2AK4 EIF3E EIF5AL1 ELL2 ELP2 EML4 ENPP1 ENTREP1 EOGT EPB41L2 EPB41L5 EPHA10 EPHA3 EPHX1 ESS2 ETFB ETV4 EVL EXTL2 EYA1 F2RL1 FAHD1 FAHD2B FAM161B FAM167A FAM174C FAN1 FBXL16 FBXO17 FERMT2 FILIP1 FILIP1L FKBP9 FLNC FOCAD FOXD4 FOXJ1 FOXN3 FRZB FST FUT4 FXR1 FXR2 FXYD6 FZR1 G3BP1 GAL3ST1 GALNT17 GALNT7 GAP43 GATAD1 GDAP1L1 GDF1 GFOD2 GGA2 GLB1L2 GLI4 GLIS3 GLMP GLTPD2 GNPDA1 GOLGA7B GPATCH2L GPD2 GPR137 GPR176 GPRIN1 GPX7 GRINA GRK5 GRM1 GSK3A GSTK1 GSTM4 GTF2H2 GTF2H2C GTF3C3 GUCA1A HAS3 HCN4 HIBCH HIF1AN HIP1R HM13 HMGA2 HMX1 HNMT HOXA2 HOXB2 HPCAL4 HPS3 HRAS HRC HSD11B2 HSFX1 HSPBP1 HYDIN ICAM1 ICAM5 ID3 IGF2BP3 IGFBP7 IL17RC IMPA2 INTS8 IP6K1 IPO5 IQCB1 IRX4 ISLR2 ITGA1 ITGA3 ITGB1 ITPK1 ITPRIPL1 JMJD6 KATNBL1 KBTBD4 KCNJ12 KCNJ6 KCNK5 KCNQ2 KCTD7 KHDC1 KIF5A KIT KLF10 KLF8 KLHL13 KLHL26 KNTC1 KSR2 KYAT3 L1CAM LAMA4 LARS1 LDOC1 LEF1 LFNG LGR4 LHFPL3 LHX2 LIMA1 LIN28A LINGO2 LIPA LITAF LMF1 LMX1B LONRF3 LOXL2 LRP1B LRRC27 LRRC4 LRRC4B LRRC73 LRRN1 LRWD1 LTBP2 LY6H LYPD1 MAB21L1 MAB21L2 MADD MANEAL MAOB MAP3K13 MAP6 MAP7D1 MAPK8IP1 MAPK8IP2 MAPRE3 MAPT MARCKSL1 MATN2 MBP MCAT MCC MED14 MEIS2 MELTF MFN1 MIPOL1 MISP MLF2 MLLT1 MOB3A MOK MON1A MORN5 MRS2 MT-ATP6 MT-ATP8 MT-CO1 MT-CO2 MT-CYB MT-ND2 MT-ND3 MT-ND4 MT-ND4L MT-ND5 MT-ND6 MTMR10 MUC12 MXRA5 MXRA8 MYL9 MYO7A MYT1L NABP1 NCAM2 NDFIP1 NDRG4 NDST3 NDUFAF7 NEDD4 NEK3 NET1 NEURL1B NFKBIZ NGFR NKD2 NLRP2 NOD1 NOL4 NOVA1 NPAS4 NPR2 NR2F2 NR4A2 NR6A1 NRG3 NSDHL NSG2 NTN4 NTNG2 NUCKS1 NYAP2 OLFM3 OLFML2B OPLAH OPN1SW ORAI2 ORC5 OSBPL10 OTUD3 OTX1 PABPC5 PACS2 PADI2 PAFAH1B3 PALD1 PALM2AKAP2 PAM PAPOLA PARP4 PAX7 PAX8 PCCA PCDH10 PCDH18 PCDHA6 PCDHB12 PCDHB15 PCDHB5 PCDHGA1 PCDHGB4 PCDHGB6 PCP4L1 PCSK1N PCTP PDCD6IP PDE3B PDE5A PDE7A PDGFA PDZD4 PELI1 PELI2 PENK PGAM2 PGM3 PGM5 PGRMC1 PHF21B PHF6 PHKA1 PIP4K2A PIPOX PKDCC PLAG1 PLD5 PLEKHG4 PLPP5 PLPPR2 PLSCR1 PLTP PLXNA4 PLXND1 PMF1-BGLAP PNMA1 PNMA8B PNPO PODN POGLUT1 POLDIP3 POPDC1 POR POSTN POU2F2 POU3F1 POU3F4 POU6F2 PPDPF PPFIA2 PPP1R13B PPP1R14A PPP1R16A PPP1R3C PPP2R1B PPP2R5C PRDM5 PRICKLE1 PRKAG2 PRKCB PRKD1 PRKD3 PRL PRMT3 PRR14 PRR29 PRR7 PRRG3 PRSS16 PRSS56 PSD2 PSMD5 PTGR1 PTK2 PTP4A3 PTPDC1 PTPN9 PTPRR PXMP2 PXMP4 RAB26 RAB33A RAB35 RAB36 RAB3A RABL2B RAD23B RALBP1 RALYL RARB RBFOX1 RBM4 RBM4B RBP1 RCCD1 RD3 RETREG2 RGPD1 RGS10 RGS16 RHBDD1 RHBDD2 RHBDD3 RIC1 RIMS1 RMDN1 RMP64 RNASEH2B RNASEL RNF10 RNF182 RNF19B RNF40 RNF43 ROR2 RPE65 RPRM RPS10-NUDT3 RPS28 RSPO2 RTN1 RUNDC3A RUSC2 S100A16 SAC3D1 SAR1A SBK1 SCAMP5 SCAND3 SCG2 SCG5 SCN1A SCN2A SCN2B SCN3B SCN4B SEC14L5 SEC61A2 SEMA3A SEMA3E SERP1 SERPINB1 SERPINB9 SESN2 SESN3 SETD3 SGIP1 SHC4 SIAH3 SLC12A2 SLC12A4 SLC1A4 SLC25A22 SLC25A37 SLC2A12 SLC35D2 SLC35F2 SLC3A2 SLC43A2 SLC43A3 SLC6A17 SLC6A3 SLCO1C1 SLFN13 SLITRK2 SLITRK3 SLITRK4 SMARCD2 SMARCD3 SMOC2 SMPD3 SNCA SNCB SNX18 SNX25 SORL1 SOX8 SP5 SPATA20 SPATA2L SPATA33 SPPL3 SPRY1 SPRY2 SPX SRRM3 SRRM4 SSBP3 STARD8 STAT1 STEAP2 STK17B STK26 STMN3 STON1 STT3B STXBP1 SULT1C4 SUN2 SVIL SYBU SYN1 SYN3 SYNJ2 SYP SYS1 SYT13 SYT3 SYT5 SYT7 SYTL2 TAF9B TAFA2 TARS3 TBX1 TCEAL2 TCEAL5 TENM1 TEX264 TFDP2 TFR2 TGFB1 TGFBR3 THBS2 THNSL2 THSD1 TLE1 TLK1 TLX3 TM6SF2 TMEM131L TMEM132B TMEM168 TMEM176A TMEM198 TMEM222 TMEM266 TMEM45A TMEM87B TMPRSS15 TNC TNFAIP2 TNFRSF11B TNFSF9 TOB1 TOLLIP TOMM20 TPD52 TPD52L1 TPPP TPRN TPSG1 TRAF5 TRIM22 TRIM45 TSHZ2 TSHZ3 TSLIG3A TSNARE1 TTC12 TTC9 TTF2 TUBA1A TUBB4A TUBD1 TUSC1 TVP23A UCHL1 USP45 USP9X UTRN UTY VEGFA VGF VGLL3 VMA12 VPS26B VPS9D1 VSTM2B VSTM4 VWC2 WAC WDHD1 WFIKKN1 WIPF1 WNT8B WRN WWP1 ZCCHC12 ZCCHC18 ZDHHC4 ZFAND6 ZFP41 ZGRF1 ZIC1 ZIC4 ZNF132 ZNF22 ZNF253 ZNF266 ZNF300 ZNF346 ZNF438 ZNF506 ZNF528 ZNF558 ZNF608 ZNF677 ZNF703 ZNF804A ZNF821 ZNF880 ZSCAN1 ZSCAN18
Column: 41380_2022_1909_MOESM8_ESM.xlsx-across-group_Li-treated-Unnamed_24

Genes (403): ABCB10 ABCC6 ABHD13 ABI2 ACAA1 ACADSB ACD ACKR1 ACTR2 ACVR2B ADAM10 ADPRS AGAP6 AK3 ANGPTL4 ANKHD1 ANKRD36C ANKRD39 ANKRD40 ANO6 AP1G1 AP2S1 AP4M1 APMAP ARHGAP30 ARL8B ARMC1 ARMCX3 ARPC5L ARPP19 ARRDC3 ATL2 ATP13A3 ATP5F1D ATP5MC1 ATP6V1F AURKAIP1 BAG4 BCAP31 BCDIN3D BCS1L BLOC1S5 BLTP3B BNIP3L BTBD17 BYSL BZW1 C11orf68 C1D C1orf122 C6orf52 C6orf62 CACUL1 CAMK2D CAPRIN1 CARNMT1 CBX5 CBY1 CCDC13 CCDC15 CCDC51 CCDC6 CCNE2 CDC42SE2 CDK12 CDK9 CDV3 CEBPA CEMP1 CFAP298-TCP10L CFL1 CHML CHMP6 CIPC CKAP5 CKLF CLCC1 CLIC4 CLINT1 CNOT6 CNTF COG5 COPS6 COQ10A COQ4 COX11 COX5A CPNE3 CRK CSDE1 CSNK1A1 CSNK1G3 CSNK2A3 CTRL CXADR CYB561D2 CYC1 DCAF10 DCBLD2 DDA1 DESI2 DEXI DGCR6L DGUOK DHODH DHRS7B DIP2B DLD DLK2 DNASE1L2 DPH7 DPM2 DR1 DRAP1 DTNBP1 DUSP19 DUSP28 DYNLRB1 DYNLRB2 DYRK2 EID1 EIF2AK4 EIF3A EIF5A EIF5B ELOVL5 ELP1 ELP6 EMC8 EMD EMSY ENDOG ENHO ENTREP1 EPB41L5 EPHX1 EPS15 EPS8L2 ESS2 F12 FAAH FAAP20 FADD FAM117B FAM156B FAM174C FAN1 FAR2 FBXL13 FBXL15 FBXL5 FBXL6 FEM1B FTH1 G3BP2 GAN GAPVD1 GFPT1 GOLGA7B GOLM2 GPS2 H4C11 HAUS7 HDHD3 HIC1 HINT3 HM13 HNMT HOMER1 HSF4 HSPBP1 IMPA1 INAFM1 IRAK2 ITGB1 JAZF1 KAT6A KCTD5 KLF16 KLLN KPNA1 KPNA3 LBHD1 LEMD3 LPCAT3 LRP12 LRRC26 MANBAL MAP2K4 MCFD2 MCPH1 MCRIP2 MDH2 MED1 MED13L MED31 METTL26 MICOS10 MICU3 MIEN1 MIGA1 MINPP1 MLF2 MOB4 MPV17 MRPL10 MRPL40 MRPL55 MRPS2 MSRA MTDH MTFR1L MTG2 MTHFD2L MTPAP MTPN MTX3 MYDGF MYG1 MYH10 NCKAP1 NCOA3 NDUFA11 NDUFA2 NDUFA7 NDUFAF8 NDUFB7 NDUFB8 NDUFB9 NECAB1 NEURL2 NFKBID NIBAN3 NINJ1 NLGN4Y NOTCH4 NPIPA9 NPIPB15 NPIPB9 NPY NRAS NRG2 OXSR1 PAFAH1B1 PAFAH1B2 PAK2 PAPOLA PARP10 PCNP PDCD6IP PDE12 PDP2 PDS5B PEDS1-UBE2V1 PEMT PEPD PHF23 PHPT1 PICALM PIK3R4 PIP4P1 PJA2 PLCB1 PMVK POLR1C POLR2E POLR2I POP7 PPM1B PRADC1 PRELID3A PREPL PRKAR1A PRKCI PRPF19 PRSS16 PSMB5 PTCH2 PTCHD1 PTPRR PUM1 PYCR3 PYGO1 R3HDM4 RAB27A RAB8B RABGAP1 RAD21 RAD51D RALBP1 RANGRF RAP2A RAP2C RASGRP1 RBM27 RELL1 RGPD6 RIBC1 RNASEH2C RNF19A RNFT1 RPL21 RPL36A-HNRNPH2 RPP21 SAC3D1 SAP30L SCOC SCRN3 SDF2 SDSL SEC31A SEL1L SELENOI SENP1 SH3BGRL3 SIRT7 SLC25A18 SLC25A28 SLC25A34 SLC25A51 SLC30A9 SLC39A6 SLC66A1 SMAGP SMARCA5 SNF8 SNORC SNRNP48 SNRNP70 SNX6 SON SP4 SPAG9 SPATA46 SRPK1 SRPK2 SS18 ST20-MTHFS ST6GALNAC2 ST6GALNAC4 STK4 STRADA STT3B STUB1 STX10 STX17 SYTL1 TAF13 TBC1D5 TCAIM TCEA1 TERF1 TGFBR1 THAP2 THRAP3 TIMM13 TLE6 TLK1 TMED7 TMED7-TICAM2 TMEM131 TMEM160 TMEM182 TMEM198 TMEM253 TMEM64 TMEM79 TMPO TNKS TNKS2 TOMM40 TPSG1 TRHDE TRIM44 TRPT1 UBE2D1 UBE2I UBE2M UBR5 UBXN2A ULBP2 USP46 VPS36 WDFY1 WDR26 WDR83 WDR83OS YDJC YIPF6 YJU2B YTHDF3 ZCCHC7 ZDHHC16 ZFR ZFYVE28 ZKSCAN1 ZNF214 ZNF407 ZNF45 ZNF510 ZNF569 ZNF709 ZYG11B
Column: 41380_2022_1909_MOESM9_ESM.xlsx-interaction_treatments-BDs-Unnamed_1

Genes (409): ABCB10 ABCC6 ABHD13 ABI2 ACAA1 ACADSB ACD ACKR1 ACTR2 ACVR2B ADAM10 ADPRS AGAP4 AK3 ANGPTL4 ANKHD1 ANKRD36C ANKRD39 ANKRD40 ANO6 AP1G1 AP2S1 AP4M1 APMAP ARHGAP30 ARL8B ARMC1 ARMCX3 ARPC5L ARPP19 ARRDC3 ATL2 ATP13A3 ATP5F1D ATP5MC1 ATP6V1F AURKAIP1 BAG4 BCAP31 BCDIN3D BCS1L BLOC1S5 BLTP3B BNIP3L BOLA2-SMG1P6 BORCS7 BTBD17 BYSL BZW1 C11orf68 C1D C1orf122 C6orf52 C6orf62 CACUL1 CAMK2D CAPRIN1 CARNMT1 CBX5 CBY1 CCDC13 CCDC15 CCDC51 CCDC6 CCNE2 CDC42SE2 CDK12 CDK9 CDV3 CEBPA CEMP1 CFL1 CHML CHMP6 CIPC CKAP5 CKLF CLCC1 CLIC4 CLINT1 CNOT6 CNTF COG5 COPS6 COQ10A COQ4 COX11 COX5A CPNE3 CRK CSDE1 CSNK1A1 CSNK1G3 CSNK2A3 CTRL CXADR CYB561D2 CYC1 DCAF10 DCBLD2 DDA1 DESI2 DEXI DGCR6L DGUOK DHODH DHRS7B DIP2B DLD DLK2 DNASE1L2 DPH7 DPM2 DR1 DRAP1 DTNBP1 DUSP19 DUSP28 DYNLRB1 DYNLRB2 DYRK2 EID1 EIF2AK4 EIF3A EIF5A EIF5B ELOVL5 ELP1 ELP6 EMC8 EMD EMSY ENDOG ENHO ENTREP1 EPB41L5 EPHX1 EPS15 EPS8L2 ESS2 F12 FAAH FAAP20 FADD FAM117B FAM156B FAM174C FAN1 FAR2 FBXL13 FBXL15 FBXL5 FBXL6 FEM1B FTH1 G3BP2 GAN GAPVD1 GFPT1 GOLGA7B GOLM2 GPR21 GPS2 H4C11 HAUS7 HDHD3 HIC1 HINT3 HM13 HNMT HOMER1 HSF4 HSPBP1 IMPA1 INAFM1 IRAK2 ITGB1 JAZF1 KAT6A KCTD5 KLF16 KLLN KPNA1 KPNA3 LBHD1 LEMD3 LPCAT3 LRP12 LRRC26 LY6G5B MANBAL MAP2K4 MCFD2 MCPH1 MCRIP2 MDH2 MED1 MED13L MED31 METTL26 MICOS10 MICU3 MIEN1 MIGA1 MINPP1 MLF2 MOB4 MPV17 MRPL10 MRPL40 MRPL55 MRPS2 MSRA MTDH MTFR1L MTG2 MTHFD2L MTPAP MTPN MTX3 MYDGF MYG1 MYH10 NCKAP1 NCOA3 NDST2 NDUFA11 NDUFA2 NDUFA7 NDUFAF8 NDUFB7 NDUFB8 NDUFB9 NECAB1 NEURL2 NFKBID NIBAN3 NINJ1 NLGN4Y NOTCH4 NPIPA3 NPIPB15 NPIPB8 NPY NRAS NRG2 OXSR1 PAFAH1B1 PAFAH1B2 PAK2 PAPOLA PARP10 PCNP PDCD6IP PDE12 PDP2 PDS5B PEDS1-UBE2V1 PEMT PEPD PGBD3 PHF23 PHPT1 PICALM PIK3R4 PIP4P1 PJA2 PLCB1 PMVK POLR1C POLR2E POLR2I POP7 PPM1B PRADC1 PRELID3A PREPL PRKAR1A PRKCI PRPF19 PRSS16 PSMB5 PTCH2 PTCHD1 PTPRR PUM1 PYCR3 PYGO1 R3HDM4 RAB27A RAB8B RAD21 RAD51D RALBP1 RANGRF RAP2A RAP2C RASGRP1 RBM27 RELL1 RGPD5 RIBC1 RNASEH2C RNF19A RNFT1 RPL21 RPP21 SAC3D1 SAP30L SCOC SCRN3 SDF2 SDSL SEC31A SEL1L SELENOI SENP1 SH3BGRL3 SIRT7 SLC25A18 SLC25A28 SLC25A34 SLC25A51 SLC30A9 SLC39A6 SLC66A1 SMAGP SMARCA5 SNF8 SNORC SNRNP48 SNRNP70 SNX6 SON SP4 SPAG9 SPATA46 SRPK1 SRPK2 SS18 ST20-MTHFS ST6GALNAC2 ST6GALNAC4 STK4 STRADA STT3B STUB1 STX10 STX17 SYTL1 TAF13 TBC1D5 TCAIM TCEA1 TERF1 TGFBR1 THAP2 THRAP3 TIMM13 TLE6 TLK1 TMED7 TMED7-TICAM2 TMEM131 TMEM160 TMEM182 TMEM198 TMEM253 TMEM64 TMEM79 TMPO TNKS TNKS2 TOMM40 TPSG1 TRHDE TRIM44 TRPT1 UBE2D1 UBE2I UBE2M UBR5 UBXN2A ULBP2 USP46 VPS36 VPS4A WDFY1 WDR26 WDR83 WDR83OS YDJC YIPF6 YJU2B YTHDF3 ZCCHC7 ZDHHC16 ZFP91 ZFR ZFYVE28 ZGPAT ZKSCAN1 ZNF214 ZNF407 ZNF45 ZNF510 ZNF569 ZNF709 ZYG11B
Column: 41380_2022_1909_MOESM9_ESM.xlsx-interaction_treatments-BDs-Unnamed_2

Genes (37): ADAMTS14 ADAMTS4 BGN CHRD COL15A1 COL16A1 COL6A3 CPNE5 DLC1 DSP EFNA1 FLNC FOXO6 HEY1 HOXD9 IAH1 IGFBP3 IL17RC KLF10 LEF1 LMX1B MBP MMP14 MXRA5 NR2F2 OLFML2B POU3F1 PPP1R3C PRKD1 PTP4A3 RWDD2B SLC2A1 TBX1 THNSL2 TPM2 ZIC1 ZNF132
Column: 41380_2022_1909_MOESM10_ESM.xlsx-DE_genes_total_n_45-Supplementary_Table_8_Summary_of_45_significantly_differentially_expressed_genes

Genes (33): ADAMTS14 ADAMTS4 BGN CHRD COL15A1 COL16A1 COL6A3 CPNE5 DLC1 DSP EFNA1 FLNC FOXO6 HOXD9 IGFBP3 IL17RC KLF10 LEF1 MBP MMP14 MXRA5 NR2F2 OLFML2B POU3F1 PPP1R3C PRKD1 PTP4A3 RWDD2B SLC2A1 TBX1 TPM2 ZIC1 ZNF132
Column: 41380_2022_1909_MOESM10_ESM.xlsx-DE_genes_total_n_45-Unnamed_1

Genes (30): APCDD1 BTBD17 CHRD CHST6 COL16A1 CPNE5 DSP FLNC HEY1 IAH1 IGFBP3 KLF10 LEF1 LMX1B MBP MXRA5 NR2F2 OLFML2B PDGFA POU3F1 PPP1R3C PRKD1 RWDD2B SEMA3A SLC2A1 THNSL2 TPD52 TPM2 ZIC1 ZNF132
Column: 41380_2022_1909_MOESM10_ESM.xlsx-DE_genes_total_n_45-Unnamed_12

Genes (29): APCDD1 BTBD17 CHRD CHST6 COL16A1 CPNE5 DSP FLNC HEY1 IAH1 IGFBP3 KLF10 LEF1 MBP MXRA5 NR2F2 OLFML2B PDGFA POU3F1 PPP1R3C PRKD1 RWDD2B SEMA3A SLC2A1 THNSL2 TPD52 TPM2 ZIC1 ZNF132
Column: 41380_2022_1909_MOESM10_ESM.xlsx-DE_genes_total_n_45-Unnamed_13

Paper: PMC11078741 (part 3 of 4)
